Gene lists read by software from the paper's tables and supplementary files (Rummagene). Names were converted to human gene symbols, whatever the organism studied; row order is not kept.

Genes (6): MT-ND1 MT-ND2 MT-ND3 MT-ND4 MT-ND5 MT-ND6
Column: main.nxml--Participants
Caption: number of satisfactory solutions found in the run, as shown in Tables 6 and **7**  Performance analysis of the algorithm (The participants without design education background)Proposed method1ND1ND2ND3ND4ND5ND6Mean value

Paper: PMC9525916
